Source: Rummagene, which extracts columns of genes from supplementary tables. Genes are given as human symbols even where the study used another organism, and not in the table's order.

Genes (184): AAK1 ADARB2 AGXT2 ALKAL2 AP4M1 ARHGAP40 ARID5B ARL14EP ATE1 BCL11B BDNF BEND6 BEND7 BMAL1 BMERB1 BYSL C14orf39 CA10 CADPS2 CALCR CAMKMT CBX4 CCDC170 CCDC85A CENPW CHCHD3 CNTN4 COG6 CRTC1 CSMD1 CTPS1 CTSK CUX2 CYB5D1 CYFIP2 DAG1 DCSTAMP DDC DET1 DIAPH3 DLG2 DLGAP1 DLGAP2 DNAJB12 DPYD EEFSEC EIF3A EIF4G3 ERBB4 EVI5L EXD1 FAIM2 FAM120B FAM241B FBXO9 FBXW8 FNDC3A FNDC3B FPGT-TNNI3K FTO FUT2 GAB2 GABRG1 GALNT10 GGT7 GNRH1 GPN2 GPR45 GPX6 GRID1 GRM1 GTF2I HDGFL1 HTR1B IER3IP1 IGSF11 INHBA INSM1 JADE2 JARID2 JHY KAT5 KCNK9 KCTD15 KDM4C KIF15 KISS1 KLF12 KRR1 LEPR LIN28B LRP1B MAGI2 MAP2K5 MC3R MRTFB MSANTD1 NDUFS4 NEDD1 NFAT5 NLRC3 NOL4 NOP58 NPBWR1 NR4A2 NR6A1 NRG2 NT5C2 NUP35 OLFM3 PARG PCDH10 PCSK1 PCSK2 PDE4C PDE4D PEX2 PHF21A PLCB2 PPM1F PRDM13 PRKD1 PSMG1 PTGR1 PTPRF RERE RGS4 RMI1 RPS26 RPS6KC1 RRM2 RUFY1 RXRG SASH1 SATB2 SEC16B SEC23IP SEMA6D SENP6 SEZ6L2 SLC25A12 SLC38A10 SLIT3 SMARCA2 SMARCAD1 SMG6 SOX14 SOX5 SOX6 SREK1IP1 SSBP3 STK33 STXBP4 SUN2 TACR3 TAFA1 TAX1BP1 TBCA TENM2 TET2 TEX29 THRB THSD7B TLR4 TMEM18 TMEM245 TMEM38B TNRC6A TRA2B TRIM41 TRPC6 TRPM3 UNC79 VEGFC VGLL3 WDR25 WDR36 WSCD1 WSCD2 ZBTB35 ZC3H4 ZFHX4 ZNF324 ZNF518A
Column: 41598_2020_59811_MOESM1_ESM.docx-2-Nearest_gene
Caption: Among the original 8,327 “Children of **1**  Supplementary files

Paper: PMC7035269
